Paper: PMC8363751
Source: Rummagene, which extracts columns of genes from supplementary tables. Genes are given as human symbols even where the study used another organism, and not in the table's order.

Column: 41598_2021_Article_95846.nxml--Size
Caption: Table **2**  Grid independent test for \documentclass[12pt]{minimal} \usepackage{amsmath} \usepackage{wasysym} \usepackage{amsfonts} \usepackage{amssymb} \usepackage{amsbsy} \usepackage{mathrsfs} \usepackage{upgreek} \setlength{\oddsidemargin}{-69pt} \begin{document}$${\Psi }_{max}$$\end{document}Ψmax and \documentclass[12pt]{minimal} \usepackage{amsmath} \usepackage{wasysym} \usepackage{amsfonts} \usepackage{amssymb} \usepackage{amsbsy} \usepackage{mathrsfs} \usepackage{upgreek} \setlength{\oddsidemargin}{-69pt} \begin{document}$$\overline{{N }_{u}}$$\end{document}Nu¯ at Ra = 104, Ha = 25, Ω = 0 and N = 5G1G2G3G4G5G6G7
Genes (6): BAG6, C6orf47, CLIC1, GPANK1, MSH5, PRB3
